Gene lists read by software from the paper's tables and supplementary files (Rummagene). Names were converted to human gene symbols, whatever the organism studied; row order is not kept.

Genes (171): ARID5B, ATF2, ATF3, BACH2, BATF, BCL11A, BCL3, BCL6, BCLAF1, BHLHE40, BRD2, BRD3, BRD4, CBFB, CBX5, CCND2, CDK12, CDK7, CDK8, CDK9, CEBPA, CEBPB, CHD1, CHD2, CREB1, CREBBP, CTCF, CUX1, DRAP1, E2F1, E2F4, EBF1, EED, EGR1, ELF1, ELK1, EP300, ERG, ESRRA, ETS1, ETV6, EZH2, FLI1, FOXM1, GABPA, GATA1, GATA2, GATA3, GLI2, H2AZ1, HDAC1, HDAC2, HDAC3, HDGF, HMGN1, IKZF1, INO80, IRF1, IRF3, IRF4, IRF5, JMJD1C, JUNB, JUND, KAT5, KAT8, KDM1A, KDM2B, KDM3A, KDM6B, KMT2D, LDB1, LMO1, LMO2, LYL1, MAFK, MAX, MAZ, MED1, MEF2A, MEF2C, MLLT1, MTA2, MTA3, MXI1, MYB, MYC, NBN, NCOR1, NFATC1, NFE2L2, NFIC, NIPBL, NOTCH1, NR2C2, NR3C1, NRF1, PAX5, PBX3, PML, POLR2A, POU2F2, RAD21, RARA, RBPJ, RCOR1, RELA, REPIN1, REST, RFX5, RUNX1, RUNX1T1, RUNX3, RXRA, RXRG, SIN3A, SIX5, SMAD1, SMAD5, SMARCA4, SMC1A, SMC3, SND1, SP1, SPI1, SRCAP, SREBF1, SRF, STAG1, STAT1, STAT2, STAT3, STAT4, STAT5A, STAT5B, SUPT20H, SUZ12, TAF1, TAL1, TARDBP, TBL1XR1, TBP, TBX21, TBXT, TCF12, TCF7L1, TCF7L2, TERF1, TERF2, TET2, TFDP1, TLX1, TP53, TRIM22, USF1, USF2, VDR, WRNIP1, YBX1, YY1, ZBED1, ZBTB2, ZBTB33, ZBTB40, ZEB1, ZFX, ZMYM3, ZNF143, ZNF18, ZNF384, ZNF597
Column: 13148_2021_1173_MOESM7_ESM.csv--Unnamed_17
Caption: regions (Additional file 2: Fig. S8a, b, Additional file 6: Table S5, Additional file **7**)  Additional file 7: Table S6. Significant DNA-binding factors identified with LOLA for 18-week-old children

Genes (151): ATF2, BACH2, BATF, BCL11A, BCL3, BCLAF1, BHLHE40, BRD3, BRD4, CBFB, CBX5, CCND2, CDK7, CDK8, CDK9, CEBPA, CEBPB, CHD2, CREB1, CREBBP, CTCF, CUX1, DRAP1, EBF1, EBNA1BP2, EED, EGR1, ELF1, EP300, ERG, ESRRA, ETS1, ETV6, FLI1, FOS, FOXM1, GABPA, GATA1, GATA2, GATA3, GLI2, GRIP1, H2AZ1, HDAC1, HDAC2, HDAC3, HDAC4, HDAC6, HDGF, HMG20A, IKZF1, IRF1, IRF4, IRF5, JMJD1C, JUNB, JUND, KDM1A, KDM6B, KMT2D, LDB1, LMO1, LMO2, LYL1, MAFK, MAX, MAZ, MED1, MEF2A, MEF2C, MLLT1, MTA2, MTA3, MXI1, MYB, MYC, NBN, NCOR1, NFATC1, NFIC, NFYB, NIPBL, NOTCH1, NR3C1, PAX5, PBX3, PML, POLR2A, POU2F2, PPARG, RAD21, RARA, RBPJ, RCOR1, RELA, REPIN1, REST, RFX5, RUNX1, RUNX1T1, RUNX3, RXRA, RXRG, SMAD1, SMARCA4, SMC1A, SMC3, SND1, SP1, SPI1, SRCAP, SRF, STAG1, STAT1, STAT3, STAT4, STAT5A, STAT5B, STAT6, TAF1, TAL1, TARDBP, TAT, TBL1XR1, TBP, TBX21, TBXT, TCF12, TCF7L1, TCF7L2, TERF1, TERF2, TET2, TLX1, TP53, TP73, TRIM22, USF1, USF2, VDR, WRNIP1, YBX1, YY1, ZBED1, ZBTB2, ZBTB40, ZEB1, ZMYM3, ZNF143, ZNF384, ZNF597
Column: 13148_2021_1173_MOESM9_ESM.csv--Unnamed_17
Caption: top hits in DNA-binding factor enrichment analysis (Additional file 2: Fig. S8d, Additional file **9**)  Additional file 9: Table S8. Significant DNA-binding factors identified with LOLA for 1-year-old children

Paper: PMC8474848
